Gene lists read by software from the paper's tables and supplementary files (Rummagene). Names were converted to human gene symbols, whatever the organism studied; row order is not kept.

Genes (5): HDAC1, SIRT1, HDAC4, KAT2A, KAT2B
Column: zqae004.nxml-Table_1-HATs_HDACs

Paper: PMC10935486
